Paper: PMC12861731
Source: Rummagene, which extracts columns of genes from supplementary tables. Genes are given as human symbols even where the study used another organism, and not in the table's order.

Column: jmb-36-e2510032.nxml-Table_1-Name
Genes (7): GAPDH, IL10, IL13, IL17A, IL4, IL5, IL6
